Source: Rummagene, which extracts columns of genes from supplementary tables. Genes are given as human symbols even where the study used another organism, and not in the table's order.

Genes (43): ZNF593, ARHGAP44, EML6, SIRPG, SUCLG1, SYNE1, SLC17A2, TIMP2, SBF1, HSBP1L1, EEF1AKMT2, CPAMD8, RFPL1, UBR5, HFE, TRIM71, C7, RGSL1, NLRC5, COL9A1, ACTN4, MAP3K9, ZBTB42, MPP4, TARBP2, RAB15, GLS2, KLRB1, MAP3K12, EGF, ABCA1, FAM110D, PDE2A, ALPK2, COQ3, BIN1, RLIG1, SRRM4, SHC1, TNNT1, CD99L2, MIP, DISC1
Column: genes-15-00357.nxml-Table_2-Gene_ID

Genes (46): TARBP2, RGSL1, RAB15, MIP, SIRPG, RLIG1, ZBTB42, NLRC5, ABCA1, DNAH12, UBR5, SLC17A2, MAP3K12, BIN1, ACTN4, MAP3K9, KLRB1, C7, ANTXRL, H4C2, ALPK2, TIMP2, TNNT1, GLS2, EEF1AKMT2, HFE, SUCLG1, SYNE1, SRRM4, CPAMD8, EGF, HSBP1L1, DISC1, ARHGAP44, COL9A1, FAM110D, MPP4, SBF1, EML6, PDE2A, SHC1, CD99L2, ZNF593, TRIM71, COQ3, RFPL1
Column: genes-15-00357.nxml-Table_2-Gene_Name

Genes (28): SRP54, ADGRD1, TUBD1, CCDC13, CARS1, HIPK1, OLA1, F10, ABCC1, SLC37A3, CORO2A, RAB36, PEPD, MUC13, BAZ1A, RYR2, TARBP1, SDK1, TNFRSF21, PDXDC1, CCSER1, OSTN, CAPN14, POM121, PKMYT1, MYH11, RNFT1, DOCK1
Column: genes-15-00357.nxml-Table_3-Gene_ID

Genes (30): PEPD, TNFRSF21, OSTN, ADGRD1, SLC37A3, SRP54, CCDC13, SDK1, RAB36, RYR2, RNFT1, PKMYT1, MYH11, HIPK1, BAZ1A, TUBD1, MUC13, ABCC1, CCSER1, DOCK1, CARS1, CORO2A, PDXDC1, MSMB, ORAI1, TARBP1, F10, POM121, OLA1, CAPN14
Column: genes-15-00357.nxml-Table_3-Gene_Name

Paper: PMC10969913
